Paper: PMC10749962 (part 7 of 7)
Gene lists read by software from the paper's tables and supplementary files (Rummagene). Names were converted to human gene symbols, whatever the organism studied; row order is not kept.

Column: Table_1.xlsx-Table_S5-Table_S5_Necroptosis-associated_differentially_expressed_genes
Caption: 1A  from GSE155698 (24). Based on canonical cell markers mentioned in Methods ( **Table S1**)  Click here for additional data file
Genes (13): GLUL, SQSTM1, CHMP5, TRPM7, FTH1, CYBB, FTL, IFNAR1, VDAC1, CHMP1B, HSP90AA1, UPP1, CFLAR

Column: Table_1.xlsx-Table_S5-Unnamed_1
Caption: 1A  from GSE155698 (24). Based on canonical cell markers mentioned in Methods ( **Table S1**)  Click here for additional data file
Genes (10): STAT3, CASP1, SLC25A6, TNFSF10, BID, IL1B, SLC25A5, VDAC2, PYCARD, RBCK1

Column: Table_1.xlsx-Table_S5-Unnamed_2
Caption: 1A  from GSE155698 (24). Based on canonical cell markers mentioned in Methods ( **Table S1**)  Click here for additional data file
Genes (28): CAMK2G, STAT1, TNFSF10, VPS4B, PYCARD, HSP90AB1, UPP1, CHMP1A, MLKL, CYLD, IFNAR2, BCL2, STAT2, CFLAR, PARP1, STAT6, CHMP3, SMPD1, HSP90AA1, PPIA, BAX, STAT5A, XIAP, CAPN1, HMGB1, JAK1, JAK2, STAT5B

Column: Table_1.xlsx-Table_S5-Unnamed_3
Caption: 1A  from GSE155698 (24). Based on canonical cell markers mentioned in Methods ( **Table S1**)  Click here for additional data file
Genes (9): TNFAIP3, CAPN2, IFNGR2, SLC25A6, CHMP4B, SQSTM1, FTH1, IFNGR1, BIRC3

Column: Table_1.xlsx-Table_S5-Unnamed_4
Caption: 1A  from GSE155698 (24). Based on canonical cell markers mentioned in Methods ( **Table S1**)  Click here for additional data file
Genes (31): PPID, GLUD1, CFLAR, TRPM7, CAMK2G, CASP1, STAT5A, PYCARD, TYK2, XIAP, CAPN1, BIRC2, FAS, JAK3, TNFSF10, JAK2, PARP1, STAT1, STAT2, STAT5B, CASP8, TLR4, UPP1, TNFRSF10B, SQSTM1, TNF, CYBB, BIRC3, STAT6, CYLD, CHMP3

Column: Table_1.xlsx-Table_S5-Unnamed_5
Caption: 1A  from GSE155698 (24). Based on canonical cell markers mentioned in Methods ( **Table S1**)  Click here for additional data file
Genes (18): VDAC3, TNFAIP3, HSP90AB1, IRF9, PPIA, IL1B, BAX, FTH1, SPATA2L, STAT3, VDAC2, GLUL, RIPK1, SLC25A6, VDAC1, IFNGR1, NLRP3, HSP90AA1

Column: Table_1.xlsx-Table_S5-Unnamed_6
Caption: 1A  from GSE155698 (24). Based on canonical cell markers mentioned in Methods ( **Table S1**)  Click here for additional data file
Genes (50): JAK1, CFLAR, TLR4, TNFSF10, VDAC1, PARP1, CHMP1B, PPIA, VPS4A, STAT5B, FAS, UPP1, CAPN2, BIRC3, PPID, RIPK3, CHMP6, CHMP5, EIF2AK2, TNFRSF10B, IFNAR2, STAT6, CHMP4A, TRADD, PYGB, CHMP3, STAT5A, MLKL, AIFM1, TRPM7, SQSTM1, BAX, STAT2, CHMP4B, IRF9, BID, GLUD1, CHMP1A, CAMK2G, CHMP2B, CAPN1, STAT1, RBCK1, IFNAR1, TNFRSF1A, BIRC2, VPS4B, JAK3, CHMP7, VDAC3

Column: Table_1.xlsx-Table_S5-Unnamed_7
Caption: 1A  from GSE155698 (24). Based on canonical cell markers mentioned in Methods ( **Table S1**)  Click here for additional data file
Genes (18): HSP90AB1, XIAP, TNFAIP3, GLUL, FTL, CASP8, DNM1L, IL1B, VDAC2, CYLD, TNF, MAPK8, CHMP2A, PYCARD, IFNGR1, CASP1, IFNGR2, HSP90AA1

Column: Table_1.xlsx-Table_S5-Unnamed_8
Caption: 1A  from GSE155698 (24). Based on canonical cell markers mentioned in Methods ( **Table S1**)  Click here for additional data file
Genes (26): STAT3, PPIA, CHMP2A, HSP90AB1, SLC25A5, VDAC2, BAX, HSP90AA1, UPP1, CFLAR, CHMP4B, HMGB1, CHMP5, SLC25A6, CYLD, SQSTM1, GLUL, JAK1, CHMP3, FTH1, BIRC2, VPS4B, STAT6, TNFAIP3, IFNGR2, CHMP1B

Column: Table_1.xlsx-Table_S5-Unnamed_10
Caption: 1A  from GSE155698 (24). Based on canonical cell markers mentioned in Methods ( **Table S1**)  Click here for additional data file
Genes (5): GLUL, CHMP1B, SQSTM1, UPP1, HSP90AA1

Column: Table_1.xlsx-Table_S5-Unnamed_14
Caption: 1A  from GSE155698 (24). Based on canonical cell markers mentioned in Methods ( **Table S1**)  Click here for additional data file
Genes (11): CASP1, STAT6, CYBB, UPP1, BIRC3, TNF, CHMP3, JAK2, CFLAR, PYCARD, SQSTM1

Column: Table_1.xlsx-Table_S5-Unnamed_15
Caption: 1A  from GSE155698 (24). Based on canonical cell markers mentioned in Methods ( **Table S1**)  Click here for additional data file
Genes (8): HSP90AA1, NLRP3, GLUL, STAT3, FTH1, TNFAIP3, VDAC2, IL1B

Column: Table_1.xlsx-Table_S5-Unnamed_16
Caption: 1A  from GSE155698 (24). Based on canonical cell markers mentioned in Methods ( **Table S1**)  Click here for additional data file
Genes (31): STAT6, BIRC3, SQSTM1, TLR4, JAK1, TNFRSF1A, PARP1, CAPN2, STAT2, CAPN1, JAK3, CHMP1B, TRADD, UPP1, CHMP3, CHMP2B, BAX, PPIA, VPS4B, VPS4A, TNFSF10, STAT1, CHMP5, CHMP4A, IFNAR2, CFLAR, BIRC2, STAT5B, RBCK1, CHMP4B, BID

Column: Table_1.xlsx-Table_S5-Unnamed_17
Caption: 1A  from GSE155698 (24). Based on canonical cell markers mentioned in Methods ( **Table S1**)  Click here for additional data file
Genes (9): GLUL, XIAP, IFNGR1, DNM1L, CYLD, MAPK8, PYCARD, CASP8, TNFAIP3

Column: Table_1.xlsx-Table_S5-Unnamed_18
Caption: 1A  from GSE155698 (24). Based on canonical cell markers mentioned in Methods ( **Table S1**)  Click here for additional data file
Genes (24): GLUL, FTL, CYLD, SLC25A6, CHMP2A, HSP90AA1, CHMP3, CHMP4B, JAK1, STAT6, UPP1, BAX, CHMP5, VPS4B, IFNGR2, CHMP1B, HSP90AB1, HMGB1, SQSTM1, FTH1, CFLAR, TNFAIP3, STAT3, SLC25A5

Column: Table_1.xlsx-Table_S5-Unnamed_20
Caption: 1A  from GSE155698 (24). Based on canonical cell markers mentioned in Methods ( **Table S1**)  Click here for additional data file
Genes (19): IL1B, BCL2, UPP1, STAT6, CHMP1B, STAT3, HSP90AA1, JAK1, NLRP3, TNFAIP3, GLUL, STAT2, IFNGR2, CFLAR, CHMP4B, BIRC3, SQSTM1, TLR4, CYLD

Column: Table_1.xlsx-Table_S5-Unnamed_21
Caption: 1A  from GSE155698 (24). Based on canonical cell markers mentioned in Methods ( **Table S1**)  Click here for additional data file
Genes (8): BID, SLC25A6, VDAC2, PYCARD, PPIA, SLC25A5, VDAC3, FTL

Column: Table_1.xlsx-Table_S5-Unnamed_22
Caption: 1A  from GSE155698 (24). Based on canonical cell markers mentioned in Methods ( **Table S1**)  Click here for additional data file
Genes (25): GLUL, SLC25A6, UPP1, FAF1, TNFAIP3, VDAC1, PLA2G4A, HSP90AA1, SQSTM1, FTL, HSP90AB1, VDAC3, PYCARD, FTH1, CAPN2, VDAC2, IFNGR1, TRAF5, CHMP5, VPS4A, PPIA, SLC25A4, PARP1, SLC25A5, CHMP4B

Column: Table_1.xlsx-Table_S5-Unnamed_23
Caption: 1A  from GSE155698 (24). Based on canonical cell markers mentioned in Methods ( **Table S1**)  Click here for additional data file
Genes (30): IFNAR2, BIRC3, DNM1L, VPS4B, TRPM7, CYLD, STAT2, CFLAR, CHMP1A, BCL2, CAMK2G, CHMP6, STAT6, STAT1, PYGL, MLKL, JAK2, XIAP, CAPN1, BIRC2, TYK2, TLR4, TRADD, JAK1, CASP8, TNFSF10, IFNGR2, PPID, SMPD1, STAT5B

Column: Table_1.xlsx-Table_S5-Unnamed_24
Caption: 1A  from GSE155698 (24). Based on canonical cell markers mentioned in Methods ( **Table S1**)  Click here for additional data file
Genes (17): CHMP5, UPP1, CHMP1B, SQSTM1, FTH1, GLUL, BIRC3, TNF, VDAC1, PPIA, IL1B, FTL, HSP90AA1, HSP90AB1, NLRP3, IFNGR1, TNFAIP3

Column: Table_1.xlsx-Table_S5-Unnamed_25
Caption: 1A  from GSE155698 (24). Based on canonical cell markers mentioned in Methods ( **Table S1**)  Click here for additional data file
Genes (13): TLR4, PYGL, JAK3, CYBB, STAT5B, IRF9, STAT6, CASP8, JAK2, STAT1, STAT2, TNFSF10, CASP1

Column: Table_1.xlsx-Table_S5-Unnamed_26
Caption: 1A  from GSE155698 (24). Based on canonical cell markers mentioned in Methods ( **Table S1**)  Click here for additional data file
Genes (15): HSP90AA1, IL1B, UPP1, TNFAIP3, BIRC2, CHMP5, IFNGR2, SLC25A5, VPS4B, IFNGR1, SQSTM1, TNF, BIRC3, HSP90AB1, FADD

Column: Table_1.xlsx-Table_S5-Unnamed_28
Caption: 1A  from GSE155698 (24). Based on canonical cell markers mentioned in Methods ( **Table S1**)  Click here for additional data file
Genes (21): CHMP5, JAK1, CFLAR, FTH1, SQSTM1, STAT3, VPS4B, IFNGR1, HSP90AA1, HSP90AB1, CHMP1B, UPP1, FTL, STAT6, VDAC1, CHMP4B, GLUL, IFNGR2, TNFAIP3, CHMP3, CHMP2A

Column: Table_1.xlsx-Table_S5-Unnamed_29
Caption: 1A  from GSE155698 (24). Based on canonical cell markers mentioned in Methods ( **Table S1**)  Click here for additional data file
Genes (10): HMGB1, JAK3, CYLD, SLC25A6, CHMP4A, VDAC3, PPIA, TRADD, SLC25A5, CASP8

Column: Table_1.xlsx-Table_S5-Unnamed_30
Caption: 1A  from GSE155698 (24). Based on canonical cell markers mentioned in Methods ( **Table S1**)  Click here for additional data file
Genes (20): IFNAR2, STAT2, SQSTM1, VPS4B, UPP1, BID, CYLD, CHMP2A, HMGB1, IL1B, CFLAR, GLUL, IFNAR1, TNFAIP3, CHMP2B, XIAP, FTL, JAK1, CHMP4B, FTH1

Column: Table_1.xlsx-Table_S5-Unnamed_31
Caption: 1A  from GSE155698 (24). Based on canonical cell markers mentioned in Methods ( **Table S1**)  Click here for additional data file
Genes (7): STAT6, BAX, RBCK1, SHARPIN, SLC25A6, EIF2AK2, PPIA

Column: Table_1.xlsx-Table_S5-Unnamed_32
Caption: 1A  from GSE155698 (24). Based on canonical cell markers mentioned in Methods ( **Table S1**)  Click here for additional data file
Genes (16): UPP1, IFNAR2, BIRC2, FTL, STAT5B, VPS4B, GLUL, PPIA, TLR4, HSP90AB1, HSP90AA1, CHMP2A, CHMP4A, STAT2, FTH1, SQSTM1

Column: Table_1.xlsx-Table_S5-Unnamed_33
Caption: 1A  from GSE155698 (24). Based on canonical cell markers mentioned in Methods ( **Table S1**)  Click here for additional data file
Genes (16): CHMP1A, TNFSF10, NLRP3, CFLAR, BIRC3, CAPN1, STAT1, JAK1, EIF2AK2, JAK2, CASP8, IRF9, CYLD, RIPK3, CAMK2G, TYK2

Column: Table_1.xlsx-Table_S5-Unnamed_34
Caption: 1A  from GSE155698 (24). Based on canonical cell markers mentioned in Methods ( **Table S1**)  Click here for additional data file
Genes (7): TNFAIP3, NLRP3, UPP1, PPIA, IL1B, JAK3, BIRC3

Column: Table_1.xlsx-Table_S5-Unnamed_36
Caption: 1A  from GSE155698 (24). Based on canonical cell markers mentioned in Methods ( **Table S1**)  Click here for additional data file
Genes (9): PPIA, IL1B, UPP1, TLR4, BIRC3, NLRP3, GLUL, JAK3, TNFAIP3

Column: Table_1.xlsx-Table_S5-Unnamed_37
Caption: 1A  from GSE155698 (24). Based on canonical cell markers mentioned in Methods ( **Table S1**)  Click here for additional data file
Genes (13): HSP90AA1, EIF2AK2, CASP1, STAT2, BID, STAT1, PPID, TNF, TNFSF10, JAK1, HSP90AB1, CHMP3, CAPN2

Column: Table_1.xlsx-Table_S5-Unnamed_38
Caption: 1A  from GSE155698 (24). Based on canonical cell markers mentioned in Methods ( **Table S1**)  Click here for additional data file
Genes (5): UPP1, BIRC3, VDAC3, CHMP1B, TRADD

Column: Table_1.xlsx-Table_S5-Unnamed_39
Caption: 1A  from GSE155698 (24). Based on canonical cell markers mentioned in Methods ( **Table S1**)  Click here for additional data file
Genes (27): JAK1, GLUL, TRAF5, BCL2, XIAP, EIF2AK2, STAT5B, STAT2, PARP1, HSP90AA1, HSP90AB1, CASP1, FTL, TNFSF10, JAK3, CYLD, CASP8, STAT3, SHARPIN, BAX, IRF9, CFLAR, CHMP7, CHMP4A, SQSTM1, VDAC1, STAT1
